Source: Rummagene, which extracts columns of genes from supplementary tables. Genes are given as human symbols even where the study used another organism, and not in the table's order.

Genes (9): MAPK9, PCNA, PTEN, PRKCB, EGLN3, CSNK2A1, YWHAB, SLC2A4, CDK6
Column: fgene-12-678194.nxml--Symbol
Caption: According to the screening criteria of Pearson correlation coefficient < -0.**6**  Sequences of core miRNAs and their target genesEGLN3MAPK9SLC2A4CDK6PTENYWHABCSNK2A1PRKCBPCNA

Paper: PMC8239366
